Paper: PMC5540555
Gene lists read by software from the paper's tables and supplementary files (Rummagene). Names were converted to human gene symbols, whatever the organism studied; row order is not kept.

Column: pone.0181943.s003.csv--gene; pone.0181943.s001.csv--Target_gene
Caption: We have labeled predictions of CRISPRpred that can be found with the software (see **S3 File**)  Prediction score.This file contains scores predicted by CRISPRpred.(CSV)  Click here for additional data file
Genes (16): NF1, HPRT1, THY1, FUT4, SPN, TADA1, CUL3, SGF29, TADA2B, CD33, CD28, ANPEP, PTPRC, CD5, NF2, MED12
